Paper: PMC11143599 (part 4 of 4)
Gene lists read by software from the paper's tables and supplementary files (Rummagene). Names were converted to human gene symbols, whatever the organism studied; row order is not kept.

Column: 13059_2024_3260_MOESM3_ESM.xlsx-RS4_11invivo_day6-Gene
Genes (2228): H2AX, KIF3B, SNX5, CNDP2, R3HCC1, KDM5A, UBXN8, ENO1, APEX1, NCAPD2, UBE2Q2, FDXR, IDH2, CYRIA, LCN8, BLOC1S2, TIMELESS, MRTO4, PLEK, SPC25, SELENOK, MSH6, TAF13, MIS18BP1, RPL32, REL, RPL3, SAMD8, PEBP1, CLNS1A, MXRA7, PNISR, EZH2, RPL19, VAMP8, POLE4, SPAG5, CDK2AP2, E2F2, YWHAG, APOLD1, COX17, E2F1, NUCLEOLIN, ST6GALNAC4, MAT2A, CLPX, BRIX1, CD52, MNS1, NUB1, CD53, ACAT1, IST1, IFT25, S100A16, NCOA4, LYN, MKI67, GADD45A, SMIM3, ELF1, TSTD2, PHF20L1, NUCB2, MAP2K7, RPS15A, ANXA2, RMP64, CEBPG, MKLN1, CDK4, ATAD1, ISCU, GLG1, CARD8, KMT5A, COMMD6, RPLP0, SENP6, H2AC20, HMGN5, ENY2, BTN2A1, LARP7, CLINT1, TERF2, DYNLL1, IFITM3, VPS18, POLR2I, CEPT1, STIM2, RPL30, TMEM68, PTTG1, ARLN, THOC2, MRFAP1L1, FCGRT, HLA-E, C1orf21, HNRNPH2, TMEM243, KIF22, SCAF11, CCDC107, TM7SF3, WDR73, MT-ND6, NOP16, FAM111A, H2AC11, SF1, HELLS, RBBP7, PHF19, DERL2, MCRIP2, RPL12, H4C5, CCNA2, SLC25A6, ZFP36L2, CD48, HSPA9, RCSD1, ANP32E, LUZP1, NFE2L2, PTTG1IP, SEPTIN2, PKM, RBL1, C11orf24, POP7, ZNF644, DRAM1, ATP5MC1, TRIM22, AHCY, MEF2A, CDCA3, LY6E, NOP53, PGP, TSPO, MTHFD1, NRXN2, ATM, NOB1, GCC2, RAB14, AGPAT2, TWIST1, FBXL3, HYI, RMI1, BBC3, PPP1R14B, MT-ND1, MED13, DIPK1C, SINHCAF, DARS1, LYSMD3, KPNA2, S100A13, NIPA2, FEN1, SNU13, ATP6V1B2, NUF2, TIGAR, ARL5B, IFNAR1, RAB1A, BLM, PRPSAP1, CKLF, CEP295, PKN2, CRCP, DTYMK, TUBA1A, TIPIN, SRP14, PABPC1, S100A10, APOBEC3H, USP15, CUTA, CALM3, SYNC, CD99, ISG20, SDE2, NDUFC1, DHX8, UBASH3B, CMSS1, MRPL36, SPEN, RPS15, YRDC, ARHGAP11A, SUN2, NSMAF, RLF, AEN, AEBP2, TRNT1, SLC3A2, MCM10, OSTF1, RB1CC1, RIMOC1, GLS, ACIN1, RBX1, COPS2, PAFAH1B2, RFLNB, DCTPP1, UBXN7, CHD1, CEP70, ADD1, IKBKB, DEPDC1B, TPM4, ZNF107, HAX1, MSRA, ARF4, RLIM, ZNF281, GGCT, MAP4K4, ZNF654, CDC20, MAD2L1, NXT1, MYH9, TTC14, MCM6, STX5, DCK, SKIL, ZNF394, UBE2I, SDAD1, NSD3, TIMP1, PRDX1, TCF12, ARMH1, TKT, ASPH, CDC25B, H3C8, MYNN, PARPBP, RHOH, DKC1, ACOT7, CAPG, GPX4, LIMD2, CEBPZ, PRP4K, BUD31, NDUFB9, AKAP9, HMGB2, UBE2B, CFAP251, CHCHD7, LTAP1, KMT2E, GMNN, RFC4, USP8, CLK1, RRM2B, CCNF, ZNF638, RBIS, FKBP11, TRPM7, MYSM1, GPATCH8, DYNC1LI2, FDFT1, LUC7L3, ORC6, HACD3, PDLIM2, IER5, CAPRIN1, CTSS, ANP32B, SPTBN1, BAZ1B, ITGA6, PPDPF, MDM2, MCM7, COQ10B, EMB, NACA, HJURP, CORO1A, STRBP, NPAT, G3BP2, DCTN6, PLK1, EXOSC5, CDK13, MRPL49, GOSR1, TMEM107, ODR4, ABHD4, SAP30, PHB1, RPL14, WARS1, BCL2, RNF11, THYN1, MACROD1, SLC1A5, GMFB, ACTR2, CHD7, SRM, ADK, HSP90AA1, TM2D3, RBM3, TUBB4B, ATF4, FGFR1OP2, HP1BP3, CCNT2, VIRMA, MXD1, RBM33, LRRFIP2, PDLIM1, RPL22, FABP5, SEPTIN11, ERF, GTF3C5, IFITM2, PLPBP, MRPL18, KPNA6, NECAP1, TOP2A, PSME3IP1, SIGMAR1, SSB, GPBP1, DDX3X, NSRP1, KCTD9, TMEM59, UBB, FNBP4, NSFL1C, NCAPD3, PRR14L, SOD1, RGS19, ATP6V0C, EMC3, APIP, SPC24, PPTC7, ZBTB10, ODC1, EIF1, SAPCD2, RC3H1, CCDC167, BTF3, NDUFAF8, ANKRD28, DNPH1, FANCG, DDX39A, ZNF669, RANGAP1, CNOT6, YPEL5, CWC22, UBE2W, ATAD3B, SERTAD3, CDK1, SKA1, ZC3H15, GYPC, MDM4, RPS20, TLE4, ARL6IP6, PPP4R3B, SEL1L3, COX7B, N4BP2L2, HNRNPU, KIAA0232, NRIP1, PTBP1, PSMC3IP, CERT1, MICOS13, VPREB1, SH2B3, DYNC1H1, CALM2, ARPP21, CCNK, SLC25A3, SHCBP1, SLC7A6OS, JMJD6, PGAM1, SPDL1, DYNC1I2, EIF3J, TFAM, PPM1B, KIAA0586, FAM111B, CHMP1B, FANCI, ELF2, KANSL2, QTRT2, TIMM10, NSD2, HAUS1, SOCS4, RPS3A, POLR3K, SMARCA5, RUNX1, ATP6V0D1, REEP3, RNASEH2C, YEATS4, E2F8, M6PR, PNO1, ZFX, METRNL, ARF6, CHEK1, ADAM10, ATAD2, ITCH, KHDC4, LRIF1, AIF1, NSMCE4A, SNRPG, NCBP2AS2, CST7, DNAJB6, SAMD9, TOPORS, MEIS1, SNRPD1, IQGAP1, RPL31, BPTF, CSTF3, PXMP2, VASP, RAB34, DUSP10, SLBP, AKAP13, TMEM97, ACD, VPS37B, PRDM4, RGS12, TRIP11, CD151, NDUFB8, WDHD1, PRKRIP1, HRAS, TNFRSF10B, SRSF4, NUCKS1, RABGEF1, KIF23, RPL13A, SNRNP40, NCAPH2, DDIT3, ARGLU1, VRK1, ZNF581, SH3BGRL3, MRFAP1, SYF2, ARID1B, HNRNPH1, LYSMD2, ZNF24, CD164, E2F7, S100A4, SUGT1, HLTF, TAPT1, DDX46, S100A6, CCNE2, RAB22A, SNRPA1, ANXA5, TSC22D1, LINS1, DSN1, MTMR6, CPXM1, DDHD1, ZNRF1, ZBTB1, CCDC47, HNRNPF, CBX5, KAT7, RPL36, TOB2, PSMD2, YTHDF1, MBNL1, ZNF267, RCOR1, AKIRIN2, TOMM5, BAG2, BRCA1, RPL7, MGA, MRPS15, SPTY2D1, COPS3, SAE1, PAK2, BTBD1, NDUFA2, POLR2D, NHP2, PPP1R35, FXR1, CCDC25, SMARCC1, CDC45, IP6K1, CD81, PNRC2, EEF1D, EMP3, DCTN5, DYNLRB1, HPS4, TMSB10, H2AC14, MARCKSL1, GOLGA4, PHB2, DIAPH3, KPNA4, PA2G4, RPL21, MCUB, HERC5, SGO2, CACNA2D4, GPI, PUF60, FOXM1, RPS2, RPL34, RAC2, YWHAQ, SELENOS, ADO, TUFM, LBR, TM9SF3, HMGN3, BSDC1, SHOC2, ZNF326, COX8A, EEF1B2, KPNB1, NAA38, WTAP, CHD4, HNRNPA2B1, NOLC1, CDCA8, CCT2, IGFBP2, ZNF195, SIVA1, TMEM106C, RPS29, CENPF, CDCA2, RPS26, LCOR, ASPM, CD320, IL7R, CDKN1A, UBTF, BRAF, GTF2A2, PCNP, PTGES2, MTFP1, GPBP1L1, CASP8AP2, FNIP1, APBB1IP, TYMS, TCF4, LONRF1, STK17B, AURKA, ARL6IP1, ARL6IP5, SNRPB, MT-ATP6, HCST, PDS5A, GTF2B, SOX4, MICOS10, LRP10, CHMP2A, PSIP1, SBNO1, DDX17, MSH2, PIH1D1, FOXN2, HNRNPC, RPS14, MFF, CENPC, CDK14, SHMT2, CLIC4, TOGARAM1, MAFG, GTF2I, PPP4R3A, ZMYND19, TMEM183A, RANBP6, KCNK12, ZSCAN12, SEC62, SEPHS1, RFC5, TPT1, EEF1G, ZNF791, GALNT7, ATP5MF, FRMD4A, BRD4, MTDH, PDE12, ZBTB7A, CD55, DHFR, MAGI1, ATXN3, PPID, NOP58, NFKBIA, ST3GAL1, SNRNP200, SIT1, KIF11, XRCC2, COA7, ZC3HAV1, NDUFB4, ZNF655, LMNB1, GTF3A, S100A11, GTF2H1, UQCRFS1, PIP4P1, ARL8B, ZBTB35, PYURF, KLF6, RSRC1, KLRK1, ALDH16A1, CDC50A, DBI, CDCA5, CMTM3, DPM1, DPYSL2, CCNG2, HBS1L, CCDC82, WDR76, CCAR1, MMS22L, WSB1, FBXW7, SLC38A1, SRPK3, RPS19, CCDC34, RALY, MAD2L2, BTG2, SFPQ, RRP7A, ALYREF, PURB, CLTB, CYBA, PCNA, ARK2N, IRAG2, TMEM115, LSM14A, H4C8, ADI1, MELK, NRBF2, RFK, PLD6, HSPH1, ZWINT, UBALD2, ARCN1, CENPE, MRPL52, MTHFD2, NME2, PNN, AK2, HSPA1B, FNTA, MYB, PPP2R2A, CLEC11A, DGKD, NDUFAF3, PAG1, SAR1B, PARP1, DYRK1A, RPA3, PIN1, TMEM167B, BLK, EFNB2, CD72, FBXO22, NDUFS6, EBPL, DNTTIP2, PRDM2, TUBA1B, CD82, MXD4, CTCF, LPXN, MANF, UBE2G2, ERH, HMX2, H1-5, CDKN2D, RPL22L1, B2M, SRSF8, TWNK, NME1, RPS24, GLRX, NMD3, C1orf52, RAP2B, TNRC6B, DDX6, PAXX, IKZF1, H2AC16, SFXN4, DNAJC2, BUB1B, BAG1, NCOR2, UBE2H, KAZALD1, H2AZ2, ILF3, WDSUB1, CD37, RFC1, ZNF430, RBFA, ANKRD11, KIF5B, ZNF493, MRPL15, HMGN2, HBP1, MT-ND4, BOLA3, PNKD, SELENOW, TXNDC12, FAS, MCM4, ROCK1, HMHB1, HSH2D, XBP1, CFAP97, PRAG1, ATP5F1B, FAM107B, ZNF227, IKBIP, GTF2F1, LGALS9, SPIN1, FSCN1, STAG2, RSF1, ATP5ME, SYT1, IRF2BP2, ZNF706, ARID5B, GMPS, CENPH, BAHCC1, H3-3B, TMPO, TSR1, PPP1CA, STAT3, ZNF428, DIAPH1, CXorf38, VCPIP1, TAGLN2, EVI2A, DTL, MRPL12, MARCHF7, TTK, ATIC, USP16, PRC1, IKZF5, MRPL3, MYCBP, KIF4A, BRD10, DBN1, YPEL3, SEC61A1, CKAP5, RPS28, LUC7L2, PPT1, ESCO1, FAM43A, BRD2, KDM6B, DCP1A, GRK2, ASH2L, UNG, SRSF2, COTL1, CDC42, XIAP, C12orf57, TOB1, DNAJB14, DSCC1, DEK, DYNLT2, DCAF13, GOLT1B, RDX, ZNF766, VGLL4, SET, LAPTM5, CENPM, SERTAD1, SMNDC1, MND1, SERBP1, NDUFAF4, KIF20B, GSTP1, GTF2F2, UBE2C, SRFBP1, CLSPN, MT-ND2, TRPS1, HIRIP3, PPM1D, GTF2E2, STXBP3, H3C7, RSRP1, PARP8, GAS2L3, LSM1, HNRNPH3, LPAR6, NUDCD2, TBCC, RPS11, TUBA1C, KIF9, DERA, IFI27L2, ATF3, CCT3, CD74, COX7A2L, SPN, PBRM1, GRK6, MGME1, SLC30A1, VEZF1, AZIN1, GOLGA7, RNASET2, OCIAD1, TCF19, POLR1D, EDA2R, GNG5, FOXN3, KLHL24, OST4, WRN, NSMCE1, ZNF91, CCAR2, TAF1D, PRDX2, SNRNP25, RBM38, REV3L, PIMREG, CCDC66, GPR18, LSM4, CKS2, RPS3, IER2, HMGXB3, RUNX2, VPS4B, COX5A, L3MBTL3, CPNE8, RBMX, UHMK1, FBRS, RNF44, CKAP2L, IGLL1, ANKRD12, BLNK, TCP1, YWHAH, KLHL28, BRD7, IL21R, LAMP5, CSNK1A1, POLD2, TRIM23, SLC35E3, BANF1, RPLP1, NOP56, ZNF121, CIRSR, RAB21, MEF2C, CELF1, UBXN1, GABARAP, PRPF38A, ATAD5, RBBP4, KAT6A, MDK, IFT22, HDGFL3, LGR6, TERF2IP, PHYKPL, KNL1, H2BC18, DAZAP1, SGTA, LEPROTL1, CHD9, RAB5IF, GINS4, RAB2A, RRAGC, RBM22, TRIAP1, NAA60, PCMT1, MXD3, SAFB, BARD1, NR3C1, ZNF92, CDKN1B, PARP14, SDCBP, GGH, NDUFS5, RBM18, BRCA2, SAT1, UBE2S, DCXR, ATG12, EXOSC8, PPP3R1, ANKRD49, RBM4, EID2B, LAMTOR3, PMPCA, NSUN5, HSP90B1, SUMO3, ZNF276, NT5DC2, GTSE1, TMEM50A, WHAMM, ARPC1A, EIF3K, C6orf62, HLX, MPC2, FBXO34, ACAT2, GSPT1, POLR2A, TSC22D3, ARHGEF39, CHRAC1, CCNB1, GNB2, CNIH4, MECP2, RAB11A, RSRC2, SPART, POGLUT3, CD79B, MYL6, HERPUD1, ATXN7L3B, PRKDC, RGS16, SUDS3, AGPAT5, GOLGB1, VAT1L, DENR, WDR20, DDX20, HMGN1, SMCHD1, DYNC2I1, ZFP91, RBM12B, PPM1K, SDF2L1, CCP110, CEP78, H1-2, CHCHD10, TEDC1, HOOK3, CTSG, ERV3-1, MCM5, TP53, CHD2, RPS8, SRSF5, GPT2, MAX, HDHD5, SH3GLB1, SOCS2, UHRF1, CMTM6, OSTC, PLEKHO1, CDCA4, PTK2B, MAGOHB, HNRNPR, SH3BGRL, TMSB15A, DDX21, HYLS1, PHF3, REXO2, NICOL1, CCDC81, SMS, JDP2, HVCN1, HNRNPA3, CACUL1, ATP6V0E1, TOPBP1, HLA-DRA, BTBD7, GNA15, STX12, RPS12, SRP19, PIK3C3, TIPE1, FBXO5, IRF2, DNAJC15, EPC1, TROAP, PHF10, DGUOK, UBN2, ATF7IP, RNF130, CHMP5, SELENOT, B3GNT2, MRPS25, ARIH1, HMGB3, TRIM38, SLC29A1, RNF175, ZFP36, THAP1, SRP9, UBE2A, DNAJB1, SMIM19, ZNF704, BAALC, SAR1A, BRD3, ZFYVE16, DUT, CCN2, PSMG1, DESI2, CALHM6, RPL27, CENPK, NAP1L4, SVIP, SUMO2, CENPX, HMGXB4, EBF1, DDX5, TOLLIP, ANXA2R, SARAF, PIK3AP1, RNF187, SPCS2, TRIM59, DNM2, CALM1, CPNE3, RPS6, KIF20A, FUBP1, RNF114, KIF15, MCPH1, IER3IP1, PRKAB1, ARF1, LCN6, NCAPH, MCL1, CTNNAL1, PAIP2, VPS29, PRIM1, SETD2, H3-3A, ABCF1, CREBRF, TSC22D2, SLC43A3, LDHA, SRSF11, ZNF708, CIT, PLK3, SLC25A24, CXCR4, CAPZA2, SAFB2, RHEB, MRPS6, TLE5, REPIN1, WDR43, INKA1, CTSZ, EIF4G2, TMBIM4, ZFC3H1, RBBP8, WEE1, EIF2S2, PTGER4, FAM133B, TUG1, HMBOX1, SUPT6H, TLE1, RBBP6, CCPG1, VPS13D, REV1, TECR, LSM3, DDX52, TPRKB, RPS27, SERINC5, FLT3, AHSA1, SRSF10, ABTB1, TRAPPC6B, RAD51C, IGBP1, UFM1, ZMYM5, CCND3, SSBP2, PNRC1, UBAP1, CBLL1, TSPAN13, ZNF292, EBNA1BP2, KLF10, NAP1L1, TRAF3IP3, ELK4, BAX, H2BC15, UBC, PRRC2C, CTSC, CDC42EP3, KIF18A, ZHX1, C1D, AHI1, PAFAH1B1, CPSF6, NCAPG, MRPL55, CDV3, TRAP1, TMEM258, H1-3, SRSF3, C21orf58, CCSAP, EIF1B, DDIT4, MTCH1, RBM17, LGALS1, CCT6A, BCLAF1, CREBZF, ZFR, PPP1R12A, SHMT1, ADISSP, VAPB, MRPL44, SRRM1, PFN1, PAQR4, FXYD2, FAIM, SMARCC2, TUBG1, LBH, NCOR1, RPS5, CD34, ZNF506, BZW1, RNMT, TACC1, TENT2, HNRNPAB, TRIR, BAZ2A, RB1, ZNF350, ZDHHC12, MED4, CCNDBP1, VPS26A, VDAC3, ILF2, MRPL51, JUNB, RBM26, COPZ1, ESF1, DOCK8, RAG1, ABCE1, DDX24, ECI1, PPP1R15B, CCNI, H2AC12, TLK2, KCTD5, ITGB1BP1, DNTT, NFATC4, BST2, YY1, MRPL21, ANKRA2, PIF1, RO60, EMC9, PPP1R18, ZDHHC5, ICE1, CAST, POLR1F, DDX18, SIAH1, PTGES3, ARHGAP19, PROM1, TSPYL4, UPF2, SPATS2L, CD79A, RNF6, ZNF207, ZNF280D, TEDC2, PRL, MKNK2, MTRF1L, RBM8A, ATP5MC3, HLA-DPA1, AUTS2, RPL7A, CDKN3, TLN1, KRT10, MEX3C, CISD2, CDCA7, RACK1, COCH, MIF, MIER1, UFD1, NUSAP1, SRGAP3, PLPP5, PRR11, GADD45GIP1, SKA3, ZNF562, WASF2, DAD1, FTL, SNRPE, RAB5A, MYC, PLIN2, KDELR1, MT-CO2, KIF14, NKAPD1, TOMM22, ZCCHC3, BIRC5, PRDX3, ZNF451, EVA1B, TMEM109, HNRNPM, BCCIP, LRR1, KGD4, CTSB, CKS1B, PABPN1, REST, IMPDH2, PYCARD, NFATC3, ERG, SRSF7, DMTF1, ZNF736, INTS10, MRPL4, TXNIP, BOLA2, MYL12A, UBE3A, KIFC1, MIDN, PAX5, RPL37, ASS1, LSM8, RRM1, CCDC88A, PAGR1, GEN1, TMEM14C, PPP1CB, RANGRF, DNAJC9, ACTB, PPP2R5C, YTHDF2, GSDMD, NUDT15, SMIM26, SLC20A1, COIL, RPS13, EEF2, EEF1E1, THRAP3, BRWD1, RPS18, TOP2B, ETF1, ASAH1, TERF1, RFC3, MFSD1, CAPSL, RIOK3, ALOX5AP, COPS6, KMT2B, EGFL7, ROGDI, TPI1, TBC1D14, LAT2, MYCBP2, CCNG1, RPS16, UQCC4, ZNHIT2, RAB13, COX6C, TUBB, ZRANB2, RBM48, NEK2, ZEB2, CAP1, RPL35, SMARCA4, MT1E, TSSC4, MKRN1, ASF1A, BCL7A, MTPN, RTN3, COMMD4, SPRY2, RPL41, SESN2, POLR3D, ATF5, EVI2B, CTNNA1, TTF2, VPREB3, RPS4X, SLC30A7, RASSF3, POLD3, PPA1, FIS1, KIF2C, SON, TOP1, CD9, RACGAP1, RAB8B, ERICH1, ITM2C, SQSTM1, MAF1, CENPS, PIK3R1, TPX2, EBP, MRPL13, AURKB, ZNF431, USP10, MACF1, KRTCAP2, POLB, TNF, SRRT, ARL8A, YTHDF3, PSRC1, ESCO2, RPL18A, NENF, TXN, AFF4, FUNDC1, CCDC137, WBP4, FAM32A, CELF2, WAC, PSD3, TMSB4X, NME4, PTEN, NTPCR, EP300, BOD1L1, RAB5C, CD44, RPL37A, GALNT1, SKP1, UTP3, MSL2, PRELID3B, RSL1D1, LSM5, RSBN1L, NOL7, PTPN1, TPM3, TASOR2, MSI2, NTAN1, KIN, REEP5, TPD52, MIMS1, RASSF1, PSMD14, LIG1, G2E3, GPATCH4, YARS1, RIT1, RAD21, CAMK2D, TANK, CILK1, SYNE2, DIS3, GNG11, REEP4, H2AC8, RNF7, H2AZ1, SF3B4, DCTN3, PCF11, TACC3, BRMS1L, NCAPG2, ZNF770, SLC38A2, H1-10, HPRT1, LDHB, PAPOLA, TAX1BP1, NCF4, GAPDH, MZB1, NPM1, CYTH2, SNRPF, TAF7, RPRD1A, EIF3E, EIF5A, MAD2L1BP, KLHL20, TRMT10C, CHAF1A, CIB1, MTIF2, CCDC174, AFF1, RPL27A, PRPF40A, MRPL37, HLA-DMA, FCMR, NDUFC2, TSLIG2, LRRFIP1, ID3, UGP2, PPP1R15A, ZFAND3, AP2S1, HSPA5, ARPC5, HSPD1, FBXO28, SMG1, HELZ, H3C2, PRPF38B, BUB1, RGS10, CLEC2B, EIF3A, EXOSC4, CNOT7, EZR, GNG7, AKIRIN1, DDB2, CUL3, CEP55, DNMT1, RBM39, BCL11A, C9orf85, HNRNPA1, MRPS33, STK10, TCEAL4, LMO2, UTP23, SRSF1, CENPU, SWAP70, PPP2CA, NASP, NRAS, DCAF7, RABGGTB, MLF2, UBA2, MRPL2, PIDD1, KNSTRN, CENPA, IRF1, SATB1, IK, PRSS12, HMG20B, PRDX4, RAB7A, PLIN3, RPL6, CNOT2, CSTA, CARS1, PCLAF, RANBP1, CCNB1IP1, SNCA, CYTL1, RAN, ICMT, TCERG1, TP53INP1, MRPS11, MED17, MACROH2A1, LAMTOR4, NDUFA3, INCENP, PCK2, PMAIP1, FRAT2, USP36, PINX1, CXXC5, CEP20, SSR2, CDT1, EPM2AIP1, DDX39B, IGFBP7, H1-4, BNIP2, WBP1, CBX3, SLC25A5, SLF2, SMC6, UGT3A2, MRPL50, ZNF37A, PTMA, RPL9, ITM2B, TARDBP, ETS2, ILK, ACAP2, BCAT1, PGGT1B, GOLIM4, ITSN2, SSRP1, BRI3BP, SLC25A1, RRS1, EIF5B, CYB5R3, TK1, EIF2S3, ZFP36L1, BTG1, EIF4EBP1, PYROXD1, HMMR, SPRTN, TCEA1, EIF4E, HMGA1, NDE1, CCNT1, TRAF4, WDR26, H3C4, BANK1, DDAH2, HADH, RPL23, EEF1A1, MYBL2, CMC2, USP1, ZNF134, SMC3, CEBPB, MAK16, HSP90AB1, FANCD2, EEF1AKMT1, DBF4, C1orf56, CAMLG, ZMYM2, HNRNPD, DR1, SSR1, GAMT, SH3KBP1, PHAX, SRP72, GPSM2, RPS23, DBNDD2, A1BG, BLOC1S1, BDP1, ATP13A2, XPO1, RNASEK, PDGFA, CNOT4, DYNC2I2, CRK, GGNBP2, MOB4, SBDS, HMGB1, ZNF217, MRPL11, TNRC6A, DNAJA1, SAC3D1, RPS27A, KMT2A, CYFIP1, TUBA4A, PJA2, NDUFA6, YTHDC1, AAMDC, ATP5F1A, SEPTIN7, MT1X, C1orf162, CGGBP1, GPR65, ITPKA, ITGA4, APEH, MED30, ASCC3, PGK1, EPRS1, CCT5, TMEM192, DENND6B, USPL1, PAN3, SEM1, ZBTB43, POLH, AKR1B1, TMF1, PAICS, H4C9, PRMT2, AP3M2, GINS2, CAT, RPL28, C9orf40, NUP50, SEC11A, GNAI2, H2BC11, LTV1, PHLDA3, RPL17, LRRCC1, ARPC5L, ASF1B, RANBP2, MAP1LC3B, C1orf50, CYCS, TWF1, TAF3, COMTD1, PRKAR1A, SKA2, HSD17B11, PLSCR1, EIF4A1, CENPW, HLA-DRB1, FTH1, RSL24D1, CDC6, RPLP2, KHDRBS1, CCDC186, WASL, MCM3, PPP6C, HSPE1, BUB3, PSMC3, H4C3, SPAG9, AKT1S1, TNFSF4, CWC15, POP5, TIGD1, CDKN2AIP, OSER1, FDPS, MPHOSPH8, BACC1, HSPB1, SMC1A, CEP95, MIS18A, ACAA2, NRM, APRT, RNASEH2B, CARHSP1, UQCR11, BRI3, PHGDH, SRSF6, CSNK1G1, NRN1, RPS27L, RPS7, PPIG, GLO1, WDR46, HDGF, RPL8, POLE3, RRM2, C5orf24, UBE2T, APLP2, HOXA9, GATAD2B, ASH1L, VAMP2, NDC80, TRAF3IP2, MED13L, UBL5, LRRC75A, ZBTB11, ARID4B, TNFSF13B, PBX3, SMAD9, N4BP2, BAG5, CD63, ECT2, TOR1AIP2, FOXO3, TPR, PDPK1, HLA-DPB1, SORBS3, PTPRE, AP3D1, PPP4R2, RMI2, TRAPPC2, JUND, PTPRC, ARPC3, ZNF254, RIF1, ZNHIT1, CKAP2, DDT, SPINT2, TFDP1, DDX11, ZNF714, SMC4, SLC2A4RG, CMTM2, CRIP1, HSPA8, RBM27, SMCO4, GSN, PKMYT1, CASP3, PUM1, RFC2, PPP2CB, DCP2, ELL, UBE2D3, HOXA10, LAPTM4A, RPL10A, H2BC9, SCLT1, JPT1, CHORDC1, RPS17, PTRH2, RAD51AP1, STMN1, KLHL23, MAP3K20, HAGH, GIGYF2, CENPN, C12orf75, PHPT1, YWHAZ, BNIP3L, MORF4L2, RFTN1, DEPDC1, SERINC1, GPAA1, CIP2A, KMT5B, ARPP19, RCC2, ST13, RHOQ, RABL6, IFRD1, GLIPR1, CCT4, ZDHHC2, PYCR1, LGALS8, ZKSCAN1, EIF5, XPC, LEF1, KPNA1, CSRP2, NCOA3, RIOK2, PHF23, ACTL6A, YIPF4, ARMCX3, NFKBIB, CLEC14A, POLR2K, SCAF8, RNPC3, SUZ12, ABHD3, BRD8, FUS, RPL5, GNL3, FOSL2, STK39, CDKN2C, SACK1D, SF3B1, CENPV, ZCCHC7, PSMD12, VPS37A, SP3, LAMTOR2, RNF181, EIF2S1, CACYBP, SLIRP, DLGAP5, ADNP, MZT1, TCTN1, ISOC2, PLK2, AAK1, H3C10, OGA, SRA1, NUFIP2, EIPR1, PPIF, GCSH, JAK1, SEPHS2, MMP14, TMEM71, AKAP8L, RHOBTB3, PRKX, RPS21, ANAPC11, C19orf25, H2BC5, STK17A, PPM1G, AK6, MZT2A, METAP2, HSPA4, HBEGF, ZMAT3, IP6K2, NUMA1, BTG3, C1QBP, NEXN, RESF1, OAZ1, H2AC6, MIB2, TMEM256, PBK, PDRG1, AASDHPPT, SUPT3H, FAM216A, SRP68, CCNL1, JUN, TOMM40, HYCC2, ZC3H12C, STIP1, FBXO11, CPNE2, IRGQ, SPIB, CYB5A, RNF5, RRP15, EPB41L2, STK4, BCL10, IFRD2, CNTRL, NLRC5, CISD1, KMT2C, CPAP, RAD51, NUDC, ELOA, IPO5, MCM2, EIF3G, ORAI3, NUDT21, NCF1, RPS10, CDC40, AFDN, TRA2B, RPL11, MSN, CDK6, PSAT1, RTN4, SLU7, LITAF, GLRX5, POLR3GL, JMJD1C, TMEM259, CCNB2, ARID4A, SRRM2, ELOC, SYNGR1, SESN1, FAM91A1, SYNCRIP, CALR, PHC3, HAT1, BRIP1, SUPT16H, CTNNB1, VIM, HNRNPUL2, NAT9, TMT1A, RPL35A, SMC2, ZNF593, CHPT1, SGO1, GPM6B, PCM1, ADSL, YBX1, HLA-C, KIDINS220
